Paper: PMC5993330
Source: Rummagene, which extracts columns of genes from supplementary tables. Genes are given as human symbols even where the study used another organism, and not in the table's order.

Column: pntd.0006508.s003.docx-0-Target_Gene
Caption: their association with miRNAs are depicted in the Fig 5 interaction network (see also **S3 Table**)  Selected 95 target mRNAs for RT-qPCR validation and their functions.(DOCX)  Click here for additional data file
Genes (95): ADAM9, AKAP10, APOOL, APPBP2, ATP11C, ATP1B1, ATP6V1A, BCL11A, CAV2, CCT6B, CERS6, CHN2, CLCF1, CLIC4, COX18, CREB5, CSGALNACT2, CUL5, CXCL2, DACT1, DCP2, DLG2, DNAJC14, EHMT1, EIF4A2, FBN2, FBXO11, FGD4, FN1, FNDC3B, FXR1, GDI2, GDPD1, H4C14, H4C15, HAO1, HERPUD1, HIVEP3, HNF1B, HNRNPUL1, HOOK3, ITM2A, KCTD9, KLF12, LIN9, LUC7L3, MAF, MAPK1, MAPK8IP1, MAVS, MPP1, NF1, NFIA, NOVA1, PALM2AKAP2, PCMT1, PDCD6IP, POLG, PPM1D, PSIP1, PSMF1, PTP4A1, PURB, RABL3, RBFOX1, RBM39, RBSN, RGPD5, RGPD6, RILPL1, RIN2, RNF125, RTF1, SENP5, SENP7, SFPQ, SIAE, SIRT1, SLAMF6, SLC1A2, SLC39A10, SNRNP27, SRSF10, STING1, STRBP, STT3A, STX1A, TBC1D15, TMSB4X, TRAF3, UBE2V1, UBL3, USP15, XPO4, YTHDC1

Column: pntd.0006508.s002.docx-0-Target_Gene_Symbol
Caption: predicted 195 cellular genes to interact with miR-217, miR-576-3p, or both, using that criterion (**S2 Table**)  All 195 predicted target mRNAs found in this study.(DOCX)  Click here for additional data file
Genes (193): ACER3, ACOT12, ADAM9, ADGRB3, AKAP10, ANLN, ANO3, ANTXR1, APOOL, APPBP2, ARHGAP15, ARMH4, ASZ1, ATP11C, ATP1B1, ATP6V1A, BCL11A, C8orf34, CAV2, CCT6B, CERS6, CHN2, CHRDL1, CHTOP, CILK1, CLCF1, CLIC4, CLOCK, COX18, CREB5, CSGALNACT2, CUL5, CXCL2, DACH1, DACH2, DACT1, DCP2, DKK1, DLG2, DLGAP2, DNAJC14, DNAJC5, DOCK3, DRC8, DYRK1A, EHMT1, EIF4A2, ENAH, ESCO1, EZH2, FBN2, FBXO11, FGD4, FGFR2, FGL2, FIGN, FN1, FNDC1, FNDC3B, FOXG1, FXR1, FYRD1, GATAD2B, GDI2, GDPD1, GPC5, GPM6A, GRIK2, GTF2H2, GTF2H2C, GTF2H2C_2, H4C14, H4C15, HAO1, HERPUD1, HIVEP3, HNF1B, HNRNPA2B1, HNRNPA3, HNRNPUL1, HOOK3, HTRA1, IARS1, ITM2A, KCNA3, KCTD9, KIAA0408, KLF12, KLF5, KRAS, LIMCH1, LIN9, LMO7, LRRTM3, LUC7L3, MAF, MAMDC2, MAPK1, MAPK8IP1, MIER3, MMGT1, MPP1, MSANTD2, MTCL3, NAP1L2, NF1, NFIA, NIPBL, NOVA1, NPTN, NSD1, NUP58, ORMDL2, PALM2AKAP2, PAX4, PCMT1, PDCD6IP, PDHA1, PDS5B, PEDS1-UBE2V1, POLG, PPM1D, PPP2R5E, PPP4R2, PSIP1, PSMF1, PTP4A1, PURB, QDPR, RABL3, RBFOX1, RBM39, RBSN, RGPD5, RGPD6, RILPL1, RIN2, RNF125, RTF1, RUNX2, SELENOI, SEMA3A, SENP5, SENP7, SFPQ, SH3PXD2A, SIAE, SIRT1, SLAMF6, SLC1A2, SLC38A2, SLC39A10, SLC6A1, SLITRK3, SNRNP27, SOX11, SPOPL, SRSF10, ST18, STAG2, STRBP, STT3A, STX1A, TACC1, TACC2, TBC1D15, TDG, TEX10, TLK2, TM9SF3, TMEM178A, TMSB4X, TMTC4, TP53TG3, TP53TG3B, TP53TG3C, TSHZ3, UBE2V1, UBL3, USP15, VAT1L, VSNL1, VWA3B, WAPL, WDR47, WWC3, XPO4, YAF2, YME1L1, YTHDC1, YWHAB, YWHAG, ZNF711
